Source: Rummagene, which extracts columns of genes from supplementary tables. Genes are given as human symbols even where the study used another organism, and not in the table's order.

Genes (5): FER FOS MAPT NLGN1 TSPYL2
Column: Table_3.DOCX-0-Supplemental_Table_3_Up-Regulated_Genes_by_P301L_Tau_5
Caption: GO pathways and cellular compartments upregulated and downregulated by P301L tau are listed In **Supplementary Tables 3**  Click here for additional data file

Paper: PMC8678415
